Paper: PMC13560137
Gene lists read by software from the paper's tables and supplementary files (Rummagene). Names were converted to human gene symbols, whatever the organism studied; row order is not kept.

Column: v1.xml-Table_1-Genes
Genes (7): CASP4, FPR1, GAPDH, LITAF, NCOA3, PLIN2, PLSCR1
